Source: Rummagene, which extracts columns of genes from supplementary tables. Genes are given as human symbols even where the study used another organism, and not in the table's order.

Genes (51): ABCB5, ABCC1, ACYP2, ADAMTS17, AGBL1, ANKRD60, ANO4, BACH2, BAK1, CALN1, CAPS2, CDH13, CDYL2, CFAP46, CNTN3, COMMD1, CTNNA2, ERGIC1, GALNT10, GLDN, GNPAT, GPR149, GRIP1, GRM3, HLCS, HSD17B4, KCP, KHDC1L, KIAA1217, KLHL29, MTRR, NEBL, NOBOX, NPAS3, RBM24, RGS7BP, RPGR, SALL1, SLC10A2, SLC30A10, SLC46A3, SLC7A11, SNX16, SP8, TLDC2, TMEM132C, TMEM212, TYRP1, UCK2, VIRMA, XIRP2
Column: ehp.1408775.s001.508.pdf-12-Gene
Caption: Click here for additional data file

Genes (52): ACP1, ADGRL2, AIMP1, ALLC, BCL9, C3orf38, CC2D2A, CDH13, CMPK2, COL4A1, CPNE5, CREG2, DNER, DOK6, DPYD, EBF4, EML5, EXT1, FOXL1, FOXR2, GLDC, GPC5, GPR101, GRIP1, HNMT, ITM2A, KLF10, KLF4, LMX1A, LRIG1, LRP1B, LYPD6, MGMT, MRPS27, MRTFB, NCAM2, NLE1, NPFFR2, NWD2, PCBP3, PCDH8, PRKD1, SCAPER, SMYD2, SNCAIP, SORBS2, SV2B, TROAP, TSC22D1, UPB1, XXYLT1, ZNF804B
Column: ehp.1408775.s001.508.pdf-13-Gene
Caption: Click here for additional data file

Genes (51): ACTR3, ACYP2, ANO4, ARID1B, ATP2C1, BUD13, CABP5, CDC7, CHST11, CLVS2, COL8A1, DAB2, DIAPH2, DMRT1, EGFR, EPHA4, ETAA1, FICD, FOXO1, GAS2L3, HDAC4, HDGFL1, HS3ST1, IL15, IRX6, KHDC1L, MAFA, MAP3K20, MPZL3, NBAS, NOVA1, NXN, OLFML2A, OSR1, PCDH19, POM121L12, PREX1, RABEPK, RBFOX1, REDIC1, RNF115, SDK2, SLC10A2, SLC19A3, SPON1, STT3B, TLK1, TMEM64, TRPM4, ZKSCAN5, ZNF354A
Column: ehp.1408775.s001.508.pdf-14-Gene
Caption: Click here for additional data file

Genes (50): BACE2, CDK20, CPQ, CXCL14, DCAF8L1, DNER, DOCK8, ELAVL2, F10, FHIT, FMN2, FSHR, GNA14, GPR157, GPR75-ASB3, HS1BP3, IFI35, IRX6, KATNAL1, KDM4C, LPIN1, LRFN5, LRP1B, LYZL1, MACROD2, MAGI2, MUSK, MYLIP, MYO1D, NCALD, PRDM9, SACK1B, SLC22A5, SLC28A3, SLC35B3, SLC6A19, SNRPN, SOX11, SPTLC3, STX2, SUSD6, TARBP1, TENM2, TEX12, TMEM132D, TOP6BL, TSPAN15, TTLL7, VRK1, XXYLT1
Column: ehp.1408775.s001.508.pdf-15-Gene
Caption: Click here for additional data file

Genes (51): ACYP2, APLF, ARHGEF3, ATP2C1, BDKRB2, C11orf58, CATSPER4, CDH11, CEACAM3, CRIM1, CRPPA, CST9L, CWC22, DHX35, DIAPH3, ETV6, FMN2, GAS2L3, GFRAL, GRIP1, HSPB3, KREMEN1, KSR2, LCP1, LRRC4C, MAGEB6, MAPKAPK3, NBAS, NDUFAF6, NKAIN3, NOVA1, OLFML2A, PARD3, PCDH9, PLCB1, PLXNA2, PLXNA4, PREP, RAPGEF4, RBFOX1, RIMKLB, SLC15A5, SLC2A13, SLIT3, SPON1, TM4SF1, TMCC3, TMX1, TOP2B, TTC32, WDR91
Column: ehp.1408775.s001.508.pdf-16-Gene
Caption: Click here for additional data file

Genes (19): ATXN7L1, CDH13, CDH4, CDH9, CRBN, FCSK, FGF9, FMN2, FOXP2, GLDC, GOT2, LRFN5, PPFIBP2, RIMKLB, RPH3AL, SOX11, STARD13, VAT1L, VRK1
Column: ehp.1408775.s001.508.pdf-17-Gene
Caption: Click here for additional data file

Genes (43): ANK1, ANTXR1, ARAP2, BMP7, CHM, COL19A1, CRIM1, DIPK2A, ECPAS, EPRS1, FAM43A, FAT1, FAT3, FTO, GALNT2, GRM7, GUCD1, LIFR, LRCH2, LYZL1, MSX1, NELFCD, NFASC, OCA2, PCDH8, PDE11A, PEX5L, PMAIP1, PRKX, PTPN14, RABEPK, RGMA, SDK1, SGCD, SLC25A53, SLC35D4, SLITRK5, SP8, TEX26, TGIF2LX, TRPM3, UGGT2, USP11
Column: ehp.1408775.s001.508.pdf-18-b_Gene
Caption: Click here for additional data file

Genes (47): ABCC5, ABLIM1, ADAM12, AGAP2, AGBL1, ANKRD13A, ASTN1, ATP6AP2, CCDC73, CPS1, DIO3, ECE1, EGFLAM, EIF2AK3, ELAVL2, ESRP1, FGF13, GALC, GALNT17, GOLGA8F, HPGD, IPMK, KCNJ2, KDM8, KIAA1217, LIFR, METTL9, MMAA, MYOM1, NPFFR1, PACRG, PARP11, PRPS1L1, SHISA7, SLC6A14, SLITRK5, SNX16, SORCS1, SORCS2, SPANXN1, SREK1, STAC, TAB3, USP11, USP26, ZBTB16, ZNF267
Column: ehp.1408775.s001.508.pdf-19-b_Gene
Caption: Click here for additional data file

Genes (53): ABCA4, ADGRG3, CALB1, CCSAP, CRIM1, CSMD1, CYP19A1, CYP24A1, DMD, ECI2, EFHB, ERGIC1, EXT1, FLCN, FMN1, FMR1, FRRS1, GALNT7, GPR101, GRIPAP1, GRM7, HEATR5B, HNF1A, IQSEC2, KLHL7, LYPLAL1, MAGEB2, MAMDC2, MED13L, MYC, OMA1, PABPC1L2A, PCSK5, PIK3R1, POU3F3, RAB38, RBM27, SAP30L, SLC12A2, SPANXN1, SSUH2, SYT17, TCEA3, TCF7L1, TXNRD1, TYW1B, UBE4B, UBIAD1, UPB1, USP25, VCX3A, ZBTB18, ZP4
Column: ehp.1408775.s001.508.pdf-20-b_Gene
Caption: Click here for additional data file

Genes (45): CCDC42, CCNK, CLCN4, CNTNAP2, COA8, COL11A2, CTNNA2, CYP2F1, DNER, EDN1, EML4, ETV1, EXT1, FGF20, FNDC1, GNAS, GYPC, IFNL3, KLHL4, KNG1, LANCL2, LMX1A, LRRN1, MMP14, MRPS27, NALF1, NBAS, NELFCD, OR4C6, POLA1, SCGN, SETBP1, SHMT1, ST6GALNAC3, TBX22, TMCO5A, TMEM207, TRIML2, UTRN, VIRMA, WWOX, ZNF160, ZNF385D, ZNF681, ZP3
Column: ehp.1408775.s001.508.pdf-21-b_Gene
Caption: Click here for additional data file

Genes (48): ADGRG6, ALLC, BMP5, CCDC120, CD47, CFAP46, CHM, CNTLN, DKK2, DYNLRB2, FSCN1, GALNT15, GLDC, GLUD2, GRSF1, HDC, HMGB3, HS3ST3A1, JAZF1, KBTBD8, KCNE5, KCNV1, LRFN5, MGAT3, MUC12, NPY, OTOL1, PASD1, PDSS2, PIEZO2, PLCB1, PRSS12, QRICH2, RASGEF1C, RBFOX1, RIMBP2, RNF144A, SALL1, SCAPER, SEMA3A, SOX11, SPANXN1, STK11IP, TNFRSF17, ZDHHC21, ZMYND8, ZNF143, ZNF717
Column: ehp.1408775.s001.508.pdf-22-b_Gene
Caption: Click here for additional data file

Genes (36): ADGRB3, AP3B1, BCL6, BMP15, C1D, CD47, CEP290, CRYGS, CSF2RA, CYB5A, DCAF5, EIF2AK3, FAM20C, FOLH1, FOXD3, GRM7, HHAT, ITPRID2, KLF12, MAT2B, MORF4L1, MXRA5, OCA2, OR10A6, PEX5L, PTPRT, SCFD2, SEC14L1, SLC25A4, SPAG17, SPANXN1, SPHK1, STK11, THEMIS2, ZC3H7A, ZNF839
Column: ehp.1408775.s001.508.pdf-23-b_Gene
Caption: Click here for additional data file

Paper: PMC4421772
